Paper: PMC4530462
Source: Rummagene, which extracts columns of genes from supplementary tables. Genes are given as human symbols even where the study used another organism, and not in the table's order.

Column: srep12875.nxml--Near_by_gene
Caption: value < 4.5 × 10−3 with AMD case/control status as identified by the HTCP (**Table 3**)  Pooled Imputed and Directly Genotyped Association Results Between Previously Identified AMD Risk Alleles and HTCP Defined AMD case/control statusCFHARMS2HTRA1C3RAD51L1VEGFA
Genes (6): CFH, RAD51B, VEGFA, C3, ARMS2, HTRA1
